Paper: PMC13639040
Source: Rummagene, which extracts columns of genes from supplementary tables. Genes are given as human symbols even where the study used another organism, and not in the table's order.

Column: 41419_2026_9077_MOESM2_ESM.docx-0-Genes
Genes (5): GAPDH, SOX2, CD44, LGR5, NKD1
